Paper: PMC9945697
Source: Rummagene, which extracts columns of genes from supplementary tables. Genes are given as human symbols even where the study used another organism, and not in the table's order.

Column: 40364_2023_Article_466.nxml--Gene_name
Caption: glycan-binding proteins consisting of one or two conserved carbohydrate recognition domains (CRDs) containing approximately **1**  Galectin members and tissue-specific distribution in humansLGALS1LGALS2LGALS3LGALS4LGALS7LGALS8LGALS9LGALS10LGALS12LGALS13LGALS14LGALS16
Genes (12): CLC LGALS1 LGALS12 LGALS13 LGALS14 LGALS16 LGALS2 LGALS3 LGALS4 LGALS7 LGALS8 LGALS9
